Paper: PMC9017191
Source: Rummagene, which extracts columns of genes from supplementary tables. Genes are given as human symbols even where the study used another organism, and not in the table's order.

Column: main.nxml--Gene
Caption: analysis of ground truth TP variants in Sample EfIS replicate libraries is presented in **Table 1**  Effect of SNAQ-SEQ QC on ILM UMI NGS analysis of ground truth true-positive variants in Sample EfIS replicate librariesNRASPTPN11MAP2K1TP53ERBB2PIK3CAFGFR3NOTCH1
Genes (8): ERBB2, FGFR3, MAP2K1, NOTCH1, NRAS, PIK3CA, PTPN11, TP53
